Paper: PMC8627489
Source: Rummagene, which extracts columns of genes from supplementary tables. Genes are given as human symbols even where the study used another organism, and not in the table's order.

Column: NIHMS1745052-supplement-Supplemental_Table_2.xlsx-Sheet1-Unnamed_1
Caption: described by Invitrogen using their 5’ RACE kit. All primers used are listed in **Supplemental Table 2**
Genes (6): GAPDH INCENP MYC PABPN1 RNASEH1 TAF1A
